Paper: PMC7024569
Source: Rummagene, which extracts columns of genes from supplementary tables. Genes are given as human symbols even where the study used another organism, and not in the table's order.

Column: v1.xml-Table_1-Gene
Genes (6): ACAN RUNX2 COL1A1 SOX9 COL10A1 COL2A1
